Paper: PMC8261504 (part 1 of 183)
Source: Rummagene, which extracts columns of genes from supplementary tables. Genes are given as human symbols even where the study used another organism, and not in the table's order.

Column: ADVS-8-2101458-s008.xlsx-S_Table_8_2_TCGA_cell_death-Unnamed_16
Caption: Supporting Table 8.2  Click here for additional data file
Genes (107): A2M, ADAR, AKT1, AKT3, ANAPC1, AP1M2, ATG4A, ATP5F1B, ATP8A1, ATP9A, AURKA, BCL2L11, BIRC5, CALU, CASP10, CASP8, CASP9, CBFA2T3, CCNL2, CD4, CD74, CD96, CDK2, CDK7, CFD, CNNM2, COX17, DAPK1, DFFA, DUSP1, ECI1, EDRF1, EIF5, EMILIN1, F10, F11R, F13A1, F2RL1, FAS, H2AX, HAS2, HLA-DOA, HLA-DPA1, HLA-DQA1, HLA-DRB4, HSPA14, HSPA1A, HSPA1B, HSPB1, HTRA1, IKBKG, ITGB8, JAK3, JUN, KIF16B, KITLG, KPNB1, LHB, MAP3K14, MAPK10, MAPK14, MED14, MEF2C, MSRB2, MTHFD1, MTPN, MYLIP, NFE2L1, NFKB2, NFKBIA, NR1D2, PCDHB2, PDCD5, PDGFRL, PFDN4, PGBD5, PLA2G15, PPIL2, PPP3CA, PSMD14, PSMD3, RASGRP1, RECK, RPA1, SLC30A5, SLC40A1, SMC2, SOD1, SOX2, SOX7, SSPN, TANC2, TANK, TFDP1, THRSP, TNFRSF10B, TRIB3, TUBA1A, TUFM, VRK3, WARS2, XIAP, ZAP70, ZBTB11, ZFP36L1, ZNF521, ZNRD2

Column: ADVS-8-2101458-s008.xlsx-S_Table_8_2_TCGA_cell_death-Unnamed_17
Caption: Supporting Table 8.2  Click here for additional data file
Genes (112): AP1M2, AP1S1, AP3B2, APAF1, ARPC1B, ASPM, ATP6V0B, ATP8A1, BCL2L11, BNIP3, CAPRIN1, CASP8, CASP9, CBX4, CCN1, CCNE1, CCNL2, CD4, CDK10, CDKN1B, CEBPB, CHUK, CLTC, CRX, CSDE1, CSNK1G3, DAPK3, DBF4, DECR1, DFFB, DNM1L, DYNLL2, ECT2, EPS8L2, EYA2, EZR, F2, F9, FANCE, FARS2, FAS, FASLG, FEM1B, FMO3, FST, GDF15, GJB4, GNB2, GPN3, HLA-DOA, HLA-DOB, HLA-DPB1, HMGB3, HNRNPC, HRAS, ID1, IRF9, ITGB5, ITPR1, JUN, KCNMA1, KLF10, KLF3, LCK, LILRB2, LPAR6, LTA, MAP3K7, MCAM, MGST1, NUP210, PGAM1, POLE2, PPP3CC, PRDM13, PSMA8, PSMC6, PTER, RBM25, RHOD, RPE, SEMA4F, SGPL1, SLC10A3, SLC16A13, SLC18A2, SLC25A13, SNAPC5, SNRPG, SPATA7, SPHKAP, SRPK3, STAT3, STBD1, STEAP1, SYMPK, SYTL4, TANK, TFRC, TIMP3, TLR6, TNFAIP3, TNFRSF13C, TOP2A, TXNRD2, UBE2T, ULK3, UNC50, UNG, VPREB3, XDH, ZNF142

Column: ADVS-8-2101458-s008.xlsx-S_Table_8_2_TCGA_cell_death-Unnamed_18
Caption: Supporting Table 8.2  Click here for additional data file
Genes (109): AKR1B1, AKR1C3, AP1M2, ARHGDIA, ATP8B3, BAG1, BAG3, BCAP31, BECN1, BID, BLM, CAPN2, CASP7, CASP8, CCR5, CD226, CD40, CD80, CDC27, CDKN2D, CHEK1, CHST5, CLCN3, CLTA, CNIH2, CNKSR1, CREM, CSRP2, CYCS, DAPK1, DCC, DCTN2, DEPDC1B, DNPH1, DUSP9, DYRK2, E2F1, EARS2, ECHS1, EDN1, EMC8, EP300, EPHB3, F8, FBXW4, FOXO4, FUBP1, GAS2, GGA1, GGA2, GM2A, H1-0, H4C3, HELLS, HLA-DQA1, HLA-DRB4, HLA-DRB5, HNRNPA2B1, IKBKG, KBTBD2, LCK, LST1, MAPK10, MAPK8, MAPK8IP1, MEF2D, MFSD2A, MT2A, NDRG1, NEU1, NOD1, OXA1L, PER2, POLR3F, PRDX1, PSPH, PTGS2, PTS, RAD18, RASGRP2, RHBDD3, RHOB, SCP2, SGPL1, SH2D2A, SLC18A2, SLC26A11, SLC27A5, SMARCD3, SMPD1, SNAI3, SOX9, SRCIN1, STAT6, SULT1E1, TIMM17B, TLK1, TMEM138, TNF, TNFRSF13C, TNFRSF1A, TNFSF10, TP53I11, TP53INP1, TSC22D4, TUBA1B, UBA2, UVRAG, ZNF629

Column: ADVS-8-2101458-s008.xlsx-S_Table_8_2_TCGA_cell_death-Unnamed_19
Caption: Supporting Table 8.2  Click here for additional data file
Genes (110): ABHD1, AKT1, AP3B2, ASAH1, ATF5, ATP10B, ATP6V1H, BAG5, BAX, BMF, C14orf39, C1R, CASP7, CASP8, CCND2, CD86, CDK10, CDK9, CEPT1, CHUK, CLIC1, CLTC, CUX2, CYP1B1, DAPK3, DDIT3, DFFB, DOCK10, EFNB1, F2, F9, FDCSP, FMO3, FOSL1, FOXM1, GAPDH, GFOD1, GGCT, GJB6, GNPNAT1, H1-2, HADHA, HEY1, HIRA, HLA-DOA, HLA-DQA2, HNRNPU, IFITM3, IFNA5, IKBKG, ITGB6, JARID2, KIAA1549L, KIF22, LARS2, LCN2, LILRB1, LRIG1, MAP3K20, MAP3K3, MAP4K2, MAP4K4, MAPK9, MAX, MCL1, MET, MLH1, MTM1, MXD4, MYBL2, NAGA, NCKAP1, NUFIP2, OAT, ORC6, PDCD2, PDCD5, PDCD6IP, PFKP, POLR2M, POLR3C, POMP, PRR11, PSMD14, RELA, RGS19, RIPOR1, RPE, SAE1, SERGEF, SGCB, SIRT2, SLC11A1, SPDL1, TAB1, TIMM23B, TJP1, TMOD1, TNFRSF1A, TP53, TRB, TSPO, UBA2, UBE2C, UNC5B, USP1, VPS72, ZBTB10, ZMIZ1, ZNF507

Column: ADVS-8-2101458-s008.xlsx-S_Table_8_2_TCGA_cell_death-Unnamed_20
Caption: Supporting Table 8.2  Click here for additional data file
Genes (111): ACTB, ADD1, ALAS2, ALG13, AP3B2, APOA4, ATP11B, BBC3, BLM, BNIP3L, BORCS8-MEF2B, BRCA2, C20orf144, CALU, CASP7, CD24, CD28, CD55, CDC6, CHEK1, CHUK, CKAP4, COL17A1, COL4A1, CTPS1, CTSZ, DAPK2, DCC, DES, DKC1, DNAJB6, DYNAP, E2F1, EEF1A1, EGLN3, EHMT2, EIF1, EIF2AK3, EIF5A, ESPL1, F10, FAIM, FASLG, GPR19, H1-3, HADHB, HARS2, HCST, HES1, HGF, HLA-DOB, HLA-DRB1, HPX, HSD17B10, HUWE1, IFNA4, IL2RG, ISG15, ITSN1, JUN, KNTC1, LCAT, MAD2L1, MAPK8, MT1X, MTTP, NAB2, NDRG1, NFKBIB, NMUR1, ORC3, PIK3CA, PLXNA4, PPP6R3, PPT1, PRKD2, PTGDS, PTPN12, QPRT, RAD51AP1, RAF1, RRAS, RREB1, SAE1, SAP30, SH3GLB1, SLC38A10, SOAT2, SOD1, SOX7, SRSF3, STAT1, SULT1C2, TAB1, TGFB1, TIMM17A, TJP1, TMEM223, TNF, TNFAIP3, TNNT1, TOMM34, TRA, TRAF2, TXNIP, USP15, YLPM1, ZFP92, ZFPM1, ZNF84, ZZEF1

Column: ADVS-8-2101458-s008.xlsx-S_Table_8_2_TCGA_cell_death-Unnamed_21
Caption: Supporting Table 8.2  Click here for additional data file
Genes (106): AFAP1, ALDH1A2, ANGPTL4, AP1B1, APH1B, APPL1, ARPC1B, ARPP19, ATP11A, ATR, BCL2L1, BIRC3, BMF, BTG1, C11orf21, C1S, CARD10, CASK, CASP3, CASP8, CCL4, CCNA2, CCR1, CD274, CHUK, CNPY3, CSE1L, CSNK1E, CTSD, CYCS, DLG1, DYNLL2, ENTREP3, ERG, F11, F2R, F9, FASLG, FCHO1, FDXR, FHL2, FOXJ1, GLRX, GNB5, GZMB, H1-4, HADH, HAMP, HLA-DQA1, HLA-DRB3, HOPX, HSPB1, HUS1, HUWE1, HYOU1, ICAM3, IFITM2, IFNA2, IFNA5, IFT88, IKBKB, ITGB4, KIF20A, KRIT1, LILRB5, LIMK2, LONP1, MFSD8, MIPEP, NCOR1, NPM1, NPPB, NR4A1, P4HA2, PAFAH1B3, PARS2, PIK3R2, PISD, POLR3A, PRKAR2B, PRKCB, PRSS23, PTP4A1, RBM8A, RFXAP, RTP3, SBNO2, SLC11A1, SLC16A3, SLF1, SOX9, STK32B, TAS1R2, TFB2M, TMED5, TMEM238, TNFRSF1B, TOMM40, TP53I11, TREX1, TTYH2, UBQLN1, UNC5B, UTP25, VCL, ZNF507

Column: ADVS-8-2101458-s008.xlsx-S_Table_8_2_TCGA_cell_death-Unnamed_22
Caption: Supporting Table 8.2  Click here for additional data file
Genes (108): ABCB4, ACADL, ACOT1, ACTR1B, ANAPC10, AP1G1, AP5Z1, APAF1, ATF5, ATM, ATP2C1, BCL2A1, BHLHE40, C6, CAMK2N2, CASP10, CASP3, CBX3, CD247, CD80, CDC7, CDK14, CDK8, CFD, COL15A1, COL4A2, CP, CREM, CTSZ, CXCL1, CYSLTR1, DDX41, DENND2B, F12, GABARAPL1, GABBR1, GALNT2, GNAS, H1-5, HLA-DRB5, HNRNPA2B1, HSPA1B, IFNA4, IMPACT, KIF20A, KLK1, LEAP2, LILRB4, LRP8, LZTS1, MAPK14, MAPRE2, MARCKSL1, MASP2, MCM2, MCM4, MIMS2, MMD, NFKBIB, NPHP1, NR4A3, NUP50, PAPSS2, PARP1, PDCD6, PDPK1, PLEK2, PLEKHG2, PLK1, PLK2, PLOD3, PLSCR1, POLR1A, PPP2CB, PRF1, PRKDC, PSMA8, PSME4, RAC1, RAF1, RCAN1, RECK, RELA, REPIN1, RHBDD1, RHOB, RHOC, RPL10L, RPL36AL, RTN2, SLC18A2, SLC7A5, SORBS1, TAF10, TAP2, TIMM44, TNF, TNFRSF1B, TNPO2, TPR, TRAF4, TRIB3, UBE2C, VIM, XIAP, XPO6, YBX3, ZNF507

Column: ADVS-8-2101458-s008.xlsx-S_Table_8_2_TCGA_cell_death-Unnamed_23
Caption: Supporting Table 8.2  Click here for additional data file
Genes (108): ACADM, ACTR1A, ACTR1B, ADGRG6, ADH4, APAF1, ARPP19, ATG12, ATIC, ATP11C, BIRC2, BLZF1, CASP3, CASP9, CBX3, CCNG1, CD28, CD6, CD86, CEPT1, CFHR3, CHEK1, CLN8, COCH, COL4A3, CTNNB1, CTNND1, CTSH, DAPK1, DAPK2, DCSTAMP, DNASE2, EFHD2, EGLN3, EGR2, EIF3F, EIF3L, EMC8, ETS2, FLOT1, GNAS, GP1BA, H1-1, HDAC3, HLA-DQA1, IFNA2, IGSF3, IRF4, ITGA9, KHDRBS3, KIAA0586, KIF15, LCK, LDAF1, LILRA1, LPCAT1, MCM3, MEF2A, MIGA2, MIS18BP1, MTX2, NAGPA, NAT8, NMU, NR0B2, NUDT19, NUP42, OAZ1, PAK2, PDYN, PLAT, PLK4, POLK, PPA2, PPP1CA, PRKCA, RABEPK, RCBTB1, RCHY1, RELA, RFX5, RPSA, RTN4, S100A16, SERPINB1, SH3YL1, SLAMF8, SLC30A5, SNX9, SPAG5, SYT5, TAOK1, TBCA, TCEA1, TCF3, TNFRSF10B, TNFSF10, TNPO2, TP53, TRADD, TRIM36, TRIP6, UTRN, VEGFA, WDR7, WIPI1, XIAP, ZNF91

Column: ADVS-8-2101458-s008.xlsx-S_Table_8_2_TCGA_cell_death-Unnamed_24
Caption: Supporting Table 8.2  Click here for additional data file
Genes (104): ACADS, ACTR1A, AIMP1, ALDH3B2, APPL1, ASF1B, ASNS, ATP5ME, ATP9B, BDNF, BIRC3, CACNG2, CASP1, CASP8, CD28, CD3D, CD8A, CDK11B, CHD7, CHEK1, COL4A4, COMT, CPE, CSGALNACT2, CXCR6, DAO, DAPK1, DDIT3, DNAJC19, DNM2, DTNA, DUSP3, EGFR, EIF3L, ENTPD6, EPHB2, FGFR1, FOXM1, GM2A, GNPNAT1, GP1BB, H4C16, HAX1, HCFC1R1, HMGB1, HRAS, IER3, IFNG, IGF2R, IRAK3, KARS1, KIF2C, KIFC1, LILRB3, MACIR, MCM2, MCM4, MDM2, MIS18BP1, MORF4L2, MX2, MYO1B, NOL3, NOP58, NPFFR2, NR2C2, PEX5, PFN1, PITPNA, PLK4, PORCN, RASGEF1C, RASGRP1, RBM25, RBM38, RIMS2, RIPK1, RIPK3, S100A11, SAPCD2, SLC25A3, SLC7A5, SNX1, SOX7, SOX9, SREK1, STAT1, TAOK3, THY1, TNF, TNFRSF1A, TNFSF12, TNFSF13B, TOP1, TP53I11, TRAF4, TRIM69, TSHR, UGP2, UNC5A, ZAP70, ZFAND2A, ZFP36L1, ZYX

Column: ADVS-8-2101458-s008.xlsx-S_Table_8_2_TCGA_cell_death-Unnamed_25
Caption: Supporting Table 8.2  Click here for additional data file
Genes (99): ACADVL, ADGRG1, APCS, ARSG, ATP1A1, BAAT, BAG4, BAX, BBX, BLOC1S1, CAD, CCL2, CCNE1, CD160, CD3D, CD3E, CD8B, CDK7, CDKN2A, CDKN2C, CDKN2D, CHCHD4, CLCF1, DAPK3, DHX33, DNMT3B, DYNLL1, ECI1, EPHB4, FADD, FERMT2, FOXQ1, FZD2, GDF15, GMNN, GP5, GPX2, GZMH, H3C14, HBEGF, HMGB2, HSD17B10, IFNA1, IL15, IRAG2, IRAK3, ISG15, KNG1, LCK, LCOR, LMNA, MACROH2A1, MAGED1, MAGOHB, MAP2K4, MCM3, MCM5, MTMR2, MYH6, NKTR, NMT1, NOS3, PAK2, PDCD5, PLIN2, PPP1R7, PROKR1, PTRH2, RASGRP1, RELA, RLF, RNF138, RNF41, RTN2, SEC24D, SHC1, SKP2, SLC30A5, SMOC2, SOD2, ST3GAL6, TACC2, TAF1C, TAOK3, TMSB10, TNFSF10, TNFSF13, TNIP1, TOB1, TPR, TRAF6, TRIM16, TSHB, USP18, VEZT, WSB1, XIAP, YARS2, ZNF507

Column: ADVS-8-2101458-s008.xlsx-S_Table_8_2_TCGA_cell_death-Unnamed_26
Caption: Supporting Table 8.2  Click here for additional data file
Genes (99): ADCY3, ALDH5A1, AMPD3, ARK2N, ARL14EP, ATG4B, ATP1A2, ATP6V0A1, BAZ2B, BEST1, BIRC3, BTG1, C8orf33, CCL14, CD3E, CD3G, CENPF, CHUK, CNOT6, CNTNAP4, COL11A2, CRADD, CYLD, DAP, DCC, DCTN3, DHRS7B, DLG2, DUSP14, ELK1, ELOVL7, EMP2, FADD, FGFR4, GLDC, GNAS, GNS, GP9, GPR149, GRPEL2, GSK3B, GYPB, H2BC26, HGF, IFNA1, IGFBP2, IL9, JAML, KISS1R, KPNA1, LCK, LMNB1, LST1, MAP2K7, MCL1, MCM6, MMUT, MYC, NCAPG, NFIC, NLRP3, OSGIN2, PCSK6, PDK1, PIK3CB, PMAIP1, PPP1R8, PPP3R2, PROS1, PRR16, PRSS23, PSMA1, PSMD14, RAPGEF6, RBL2, RCN2, RIPK1, RNF41, RPGR, SARS2, SLC2A3, SLC30A5, SLC35B3, SLC5A3, SNCB, SND1, SOCS4, STAT1, STT3A, SYK, TAP1, TMPO, TNF, TNFSF13B, TP53I11, TTK, TXNIP, UTS2, ZMYM1

Column: ADVS-8-2101458-s008.xlsx-S_Table_8_2_TCGA_cell_death-Unnamed_27
Caption: Supporting Table 8.2  Click here for additional data file
Genes (98): ABHD6, ANLN, ANXA1, ARHGEF5, ATP1A3, ATP23, ATP6V0D1, BID, BIRC2, BZW2, CCL27, CCL5, CCNT1, CD200R1, CD3G, CD96, CFLAR, CHRM1, CLDN11, CRADD, CREBBP, CS, CTNND1, CTSW, CYCS, DALRD3, DARS2, DEF6, DFFA, DUSP1, EFNA4, EGF, EPHB2, EZH2, FGG, FHIT, GADD45A, GBP4, HILPDA, HLA-C, HSF1, HSPA1B, HSPA8, HSPB7, ICOS, IL17A, IL32, KLHL11, KLKB1, KPNB1, LRIF1, MAP2, MAPK8IP1, MCFD2, MCL1, MCM7, MXD1, NFKB1, NOAZFP, ODC1, OGFR, PAK2, PCCA, PCM1, PDE8A, PLA2G7, POLR3H, PPP3CC, PRKAA2, PSMA2, PSMD14, PTX3, RAB40B, RDX, RHOB, RHOBTB3, RNF11, RNF208, SBF1, SEC14L2, SGCB, SGPL1, SH3GL2, SMC4, SMPD4, SOX7, SPIDR, SYT14, TGIF1, TIRAP, TNFRSF10B, TNFRSF21, TP53, TP53I11, TRAF2, VSNL1, XIAP, ZKSCAN4

Column: ADVS-8-2101458-s008.xlsx-S_Table_8_2_TCGA_cell_death-Unnamed_28
Caption: Supporting Table 8.2  Click here for additional data file
Genes (94): AAAS, ADA, AGPAT1, AP1AR, AP5S1, APC, ARF1, ATP12A, ATP13A2, ATP6V0B, ATXN1L, BIRC2, CASP3, CD247, CD96, CDH5, CEBPA, CFLAR, CHRM3, CHUK, CITED4, CLDN2, COL3A1, CREM, CUX1, DENND2D, DFFB, ELL, EMB, EPC1, ERCC2, ERRFI1, FADD, GBP5, GDF15, GNPNAT1, GTF2F1, HGF, HJV, HLA-B, HNRNPA2B1, HSCB, IARS2, IFRD2, IL15RA, ING1, KNG1, LDLRAD3, LMNA, MAP3K1, MT1H, NCOA6, NDRG1, NEK2, NFIX, ORC1, PCCB, PCNA, PDE4B, PDK1, PDXK, PPP3R1, PRKAA1, PROC, PSMA3, PSMF1, RAB3A, RAB5A, RAET1E, RASGRP2, RB1, RGS16, RIPK1, RNFT2, RPA3, SETMAR, SF1, SRRM2, SYK, SYNC, TAF1C, TANK, TERT, TFEB, TM9SF3, TNFRSF1A, TOP2A, TPGS2, TRAF2, UNG, USP1, VPS25, VWA8, ZFP36

Column: ADVS-8-2101458-s008.xlsx-S_Table_8_2_TCGA_cell_death-Unnamed_29
Caption: Supporting Table 8.2  Click here for additional data file
Genes (93): ABTB2, ADCY1, AKR1C1, APP, ASPM, ASS1, ATP1A4, BIRC5, BST2, CARD19, CASP10, CASP8, CD4, CDC37, CDK1, CDKN1A, CHRM5, CISH, CNIH4, CNP, CNTROB, CTNND1, CXADR, CYC1, DEFB118, DEPP1, DET1, DSG1, E2F1, EFNB1, EIF4A3, ELOVL1, EP300, EPHB4, ERCC3, ERO1A, FECH, GABARAPL2, GSTP1, H2AC6, H2AC8, HLA-DMB, IL15, IL2RG, IL7R, ITGB8, KCTD12, KLKB1, LGMN, LITAF, LRP6, M6PR, MAP2K4, MAP3K1, MAPK8, MCEE, MDK, MKNK1, MOXD1, MYD88, NAMPT, NDUFB5, NEFM, NFKB1, NGF, NUMA1, OBI1, ORC2, ORC3, P2RX1, P2RX5, PCM1, POR, PRCP, PRDX4, PRNP, PSMA4, PSMC6, PTPN21, RAP1B, RARS2, RASGRP2, RIOK3, RIPK1, S100A1, SPTAN1, TIMM44, TNF, TNFAIP3, TNFRSF12A, TPP1, ZFP64, ZNF507

Column: ADVS-8-2101458-s008.xlsx-S_Table_8_2_TCGA_cell_death-Unnamed_30
Caption: Supporting Table 8.2  Click here for additional data file
Genes (93): ACTG1, ADA, AKT1, AP3B1, ARRB1, ATP1B1, BAZ2B, BCLAF1, BLZF1, C1QBP, CADPS, CASP8, CCL7, CCNL2, CCR2, CD24, CDKN1A, CDKN1B, CEP350, CEP55, CFLAR, CNTN1, COL8A2, COMMD8, CTNNA1, CTNNB1, CTSS, CYTH2, DCK, DDX3Y, DHX9, DIABLO, DSG2, EGR1, ENTR1, EPB41L3, ERCC6, ERI1, FADD, FCGR2B, FGA, FKTN, GABBR1, GCDH, GLRX, GNE, GSTM2, HLA-DMA, HSPB1, ICOSLG, IGF1R, IL6R, KLF6, KLHL7, KNSTRN, LIX1, MAP2K4, MAP3K14, MCM4, MGLL, NCS1, NDRG1, NEK7, NFKB2, NFKBIA, NISCH, NLRP1, NUP35, ORC4, PARD6A, PIK3C3, PIMREG, PRDX2, PSMA5, RAD21, RAN, SERPINH1, SLC7A7, SRD5A3, SUSD6, TAF1C, TEPSIN, TIMM8A, TNFRSF10A, TNNT2, TOGARAM1, TRAF2, TRAP1, TRIO, TRMT13, UGCG, VARS2, ZBTB4

Column: ADVS-8-2101458-s008.xlsx-S_Table_8_2_TCGA_cell_death-Unnamed_31
Caption: Supporting Table 8.2  Click here for additional data file
Genes (88): AARS2, ABHD3, ACKR3, ACTR8, AP3B2, AP4S1, ARHGEF25, ARID3B, ATAD2, ATP1B2, ATP5ME, BAD, BCAS2, BCL2L11, BIRC3, BUB1B, CCR6, CD40LG, CDKN1B, CFLAR, CNKSR1, CUL1, DAPK1, DMGDH, DNASE1L1, DNM1L, DSG3, DUSP4, EPHA6, ETS2, FBRS, FCGR3A, FLOT1, FOCAD, GABPB1, GALNT2, GAMT, GPC1, GPNMB, GTF2B, H2BC1, HLA-A, HLTF, INS, ITGA4, KRT10, LDHD, MAP3K8, MAPK8IP3, MCM4, MSH6, NUDT1, ODC1, ORC5, PDAP1, PGM1, PKIG, POLR2F, POPDC1, PPP2CA, PSMA6, PTP4A3, PTPRC, RACGAP1, RALB, RFC1, RIPK1, RPS5, SCO2, SERPINC1, SERPING1, SH3GL2, SH3KBP1, SLC1A5, SLC25A44, SNRPE, SPDL1, SPINT2, STUB1, TNF, TRADD, TRAF2, TREX1, TTC8, UGCG, UGGT1, WFS1, ZEB2

Column: ADVS-8-2101458-s008.xlsx-S_Table_8_2_TCGA_cell_death-Unnamed_32
Caption: Supporting Table 8.2  Click here for additional data file
Genes (89): ABCC3, ADH7, ANKH, ATF2, ATG5, ATP1B3, ATR, BAK1, BTBD3, CAPNS1, CCN2, CD40, CDC42EP4, CHI3L2, CKS2, CR1, CRK, CSNK2A2, CTBP2, DPEP3, DSP, DUSP14, EED, EIF3D, ERBB4, FADD, FAIM2, FASTKD3, FBXO21, FGB, FLOT1, FRMD5, GADD45B, GINS4, HGF, HLA-G, IFRD1, IFRD2, KLRK1, LAGE3, LAMP2, LCK, LILRB2, LMNB2, LTB4R, MAGEC1, MAP2K3, MAP2K4, METTL13, MND1, MRPL9, MT1X, MTHFD2, MTRR, MXRA7, NME3, NRGN, NRP2, ORC4, PCK1, PMPCA, POLR1A, PSMA7, RAB27A, RALA, RIPK1, RPL38, SEMA3A, SERPINI2, SETD2, SIAH1, SLC75A1, SNPH, SOX9, SSR2, STAP1, STAT2, STUB1, STX4, TAF10, TGFB1, THBS4, TONSL, UBE2A, USP38, VAMP2, VCAM1, VWF, YBX3

Column: ADVS-8-2101458-s008.xlsx-S_Table_8_2_TCGA_cell_death-Unnamed_33
Caption: Supporting Table 8.2  Click here for additional data file
Genes (89): ADM, AGFG1, AICDA, ALDH1L1, ANAPC10, ATP6AP1, BAD, BAX, BCL2L11, BIRC3, BMP1, C3orf62, CA6, CARS2, CAVIN1, CCN4, CENPE, CFLAR, CHORDC1, COPS6, CREB1, CRKL, CTCF, DCP1A, E2F1, EPHA2, F12, FASLG, FUT4, FXN, FXYD2, FZD9, GALNT10, HDAC1, HGF, HLA-A, HOXB5, HSD17B10, ICOS, IFI16, JAG1, JUNB, KAT5, L3HYPDH, LBX1, LILRB2, LYPD2, MAP3K1, MAP3K14, MCM10, MEIS2, MIA2, MTCH2, MUC1, NCAN, NDRG1, NF2, NT5DC2, PEA15, PIM1, PKIG, PNN, PNPLA8, PRKCA, PRKCD, PROKR2, PRSS12, PSMB1, RAPGEF2, RGS14, RIPK3, SCAF11, SGCB, SLC39A10, STIMATE, TANK, TG, TGFBR2, TNFSF9, TNNI1, TOP2A, TPBG, TPD52L2, TRAF2, TRIM44, TSPAN31, ULK1, VAMP7, ZNF777

Column: ADVS-8-2101458-s008.xlsx-S_Table_8_2_TCGA_cell_death-Unnamed_34
Caption: Supporting Table 8.2  Click here for additional data file
Genes (85): ADAR, AKT1, ALK, AMPH, ATF2, ATP2A1, BAK1, BBS2, BCL2, BCL2A1, BMP1, BTK, CALU, CAPN2, CCR9, CFLAR, CGA, CGRRF1, CHORDC1, CIITA, CKAP2, COL4A6, CROCC, CSF2, DDX39A, DPM1, FDXR, FMO1, FTH1, GALNT7, GTF2A1, GTF2H1, HLA-B, HNRNPC, HOXB7, HPS4, IKBKB, IL18, IRAK4, ITGA7, LAPTM5, LCP2, LOXL1, MAB21L1, MAP3K5, MAPK9, MPZL1, MYBL2, NARS2, NASP, NMS, NUSAP1, PGAM1, PIK3R4, POLR1E, PPP2R1A, PRKCG, PSMB2, RAB5C, RAC2, RAD1, RAPGEF3, RASA4, RGCC, RORA, RPS18, SAMM50, SEL1L3, SELENBP1, SGCG, SPAG5, SPIDR, SURF2, TAF10, TCEA1, TFRC, TMC5, TNFRSF10B, TNNI3, TRAF2, TXNDC5, VPS37C, ZBTB5, ZFP36L1, ZNF507

Column: ADVS-8-2101458-s008.xlsx-S_Table_8_2_TCGA_cell_death-Unnamed_35
Caption: Supporting Table 8.2  Click here for additional data file
Genes (88): AP1S3, ARAP1, ARHGDIA, ARIH2, ATAD2, ATG7, ATP2A2, BCL10, BCL2L1, BID, BLK, BLNK, BTN3A3, CALD1, CAP2, CCNG2, CDH2, CDKN1B, CDKN2B, CREB1, CREBBP, CSF2RA, CTNND1, CYRIB, DDIT3, ETS1, FBXO17, FOXM1, GATM, GTF2H2, HLA-C, HLA-DRB3, HMBS, HMGN1, IFNA17, IGFBP3, INO80E, IRF1, ITFG1, KRAS, MAP2K6, MAP3K14, MAP3K5, MAST2, MT1X, MTOR, NNMT, PAK2, PDGFB, PIGA, POLD3, POLQ, PRKCH, PRSS23, PSMB3, PSMD12, PTK2, RAD21, RAD9A, RIPK1, ROCK1, SERPING1, SIX3, SLC67A1, SLC7A9, SMCO4, SMIM14, SMPD1, SOCS4, SOS2, SPDEF, SRC, STC1, SYK, TARS2, TIMM10B, TLR6, TNF, TP53I11, TPX2, TRADD, UNC5B, URM1, VAMP8, ZBTB8A, ZNF331, ZNF43, ZNF831

Column: ADVS-8-2101458-s008.xlsx-S_Table_8_2_TCGA_cell_death-Unnamed_36
Caption: Supporting Table 8.2  Click here for additional data file
Genes (87): AADAC, ABCD4, ACIN1, AKAP6, AP1S2, ARHGEF3, ASCL1, ATP2A3, BAX, BCL2L1, BID, BTK, CARD11, CASP2, CASP6, CCN2, CD19, CD55, CDC25B, CDCA7, CEPT1, CFLAR, CLTCL1, COPS2, CPT1A, CREB1, CRP, CSE1L, CSF2RB, CXCR4, DAG1, DGKK, DTL, DUSP1, F11, FAIM, GNB1, GNPNAT1, GTF2H3, GZMB, HLA-DQA1, HLA-F, ID2, IFNA17, IFNA21, IKBKG, IRF9, KIF14, KLF10, KLHL2, LAS1L, LCK, LIX1L, LTB, MAP3K14, MAP3K5, MAP4K3, MARS2, METAP1, MICB, MKI67, MYLK, NBEAL2, NFKBIA, NR2F6, PLA2R1, PLK4, PRKCD, PROS1, PSMB4, RAD17, REV3L, RNF13, RPL13A, RPL3, SEC24B, SHMT2, SLFN12L, SPIDR, SUCLG2, SUV39H2, TERT, TIMM13, TOB1, TSC22D1, TUBE1, ZNF12

Column: ADVS-8-2101458-s008.xlsx-S_Table_8_2_TCGA_cell_death-Unnamed_37
Caption: Supporting Table 8.2  Click here for additional data file
Genes (86): A2M, ADRA1D, AKT3, AP1M1, AP4B1, ARPC1B, ATP2B2, BCL2L1, BIRC2, BRD8, CCDC127, CCL25, CD44, CDCA5, CDH6, CHKA, CKS2, COL4A5, CPB2, CSH1, DAXX, DEFB104A, DHRS11, DUSP3, E2F6, FAR1, FAS, FLOT1, FOS, FUT4, GADD45A, GEM, GLB1L2, GLRX, GOLIM4, GTF2H4, HLA-G, IER3, IER5, IFFO1, IFNA21, IFNA6, IKBKB, ITFG2, LIMK2, LOXL2, LPL, LYPD3, MAP3K1, MAPK10, MKI67, MYBL2, NME1, NOD1, NUCKS1, OIP5, OSMR, PDCD6IP, PLK3, PRKCE, PSMB5, PSME4, RAC2, RAG2, RB1, RFC2, RIPK1, RPA3, RPL14, SDHC, SLC25A29, SMOX, SNX13, TFDP1, TIMM10, TMEM120B, TNFRSF1A, TNFSF10, TONSL, TP53, TPX2, TRADD, TRIM46, TSPOAP1, UBE2E3, ZBTB4

Column: ADVS-8-2101458-s008.xlsx-S_Table_8_2_TCGA_cell_death-Unnamed_38
Caption: Supporting Table 8.2  Click here for additional data file
Genes (84): ADRA1B, AGFG1, ANAPC10, AP3B1, ATF1, ATP2B3, BACC1, BMP2K, BNIP3L, BRF1, CASP6, CCDC137, CD99, CDC6, CDKN3, CENPI, CLEC10A, CTSZ, CYP4A11, DDIT3, DEFB127, DLC1, DNAJC6, DUSP3, EFNA2, ELF5, ESYT1, EXPH5, EZR, F5, FADD, FLOT1, FNTA, GLP1R, HCK, HDHD5, ICAM1, IDS, IFNA6, IFNA7, ITGA6, ITGAL, IVNS1ABP, JUN, MAP2K7, MAP3K5, MAPK10, MAPK11, MCM7, PAIP1, PDCD4, PDZD11, PEX6, PFKP, POU6F1, PPAN, PRR11, PSMB6, PSMB9, PTPN2, PYCR1, QRICH1, RAG1, RBL2, RFC3, RGS4, RHOB, RRM2, SEC23A, SKA3, SPARC, SPIDR, SUV39H1, SYK, TANK, TIMM9, TNFRSF10C, TNFRSF17, TNFRSF25, TP53, TPM2, VEGFA, ZBTB35, ZNF700

Column: ADVS-8-2101458-s008.xlsx-S_Table_8_2_TCGA_cell_death-Unnamed_39
Caption: Supporting Table 8.2  Click here for additional data file
Genes (83): ADAMTS7, ADRA1A, AFDN, AGPS, AOC2, ARMC1, ATP4A, BCL2, CD2AP, CD3D, CD40, CEPT1, CIZ1, CLPS, CNIH4, CNKSR1, COL16A1, COQ10B, CSDC2, CTTN, CUX1, DAPK2, DEFB129, DLGAP5, EP300, EPS8L2, EXPH5, FAS, FBLN1, FLOT1, GALNT2, GASK1B, GBP6, GDE1, GTF3C2, HLA-DMB, HOXA7, HSPA8, ICAM2, IFITM3, IFNA7, IL1A, KLF10, LAMP3, LRRC41, MAP2K2, MAPK11, MCM2, MDM2, NFIC, NFKB1, NFKBIE, NFRKB, NR1D2, OBI1, PCOLCE, PDE3A, PLAUR, PPP2R5D, PRDX4, PRF1, PRKCA, PSMB7, PTPN22, QSOX1, RAD1, RFC4, RND3, RORA, SLC16A7, SNRPN, TIMM8B, TMOD1, TNFRSF10A, TOP2A, TP53I11, TPRG1, TTK, TUBA1B, UBE4B, YIPF5, YWHAB, ZFP36

Column: ADVS-8-2101458-s008.xlsx-S_Table_8_2_TCGA_cell_death-Unnamed_40
Caption: Supporting Table 8.2  Click here for additional data file
Genes (83): AATF, AGFG1, AKT1, ANTXR2, APPL1, ATG7, ATP4B, ATP5MG, ATP6V0A4, BCL2, BID, BRME1, BTG2, BUB1, BUB3, CASP3, CASP6, CCN2, CCNL2, CD3E, CDC20, CLTB, COL22A1, CTCF, DAXX, DMXL1, DUSP2, EGR1, ELP1, EMC7, ERLIN1, FAS, FCHSD1, GABBR1, GFER, GK, GNPNAT1, GRIN1, GRK2, GRPEL1, GYS2, H2AC8, HLA-DMA, HMGA1, ICAM3, IFNA8, IRF4, KDM4B, KLF6, KLHL27, LCK, LPGAT1, MAP4K4, MAPK14, MECOM, MORF4L2, MYC, NFKBIA, NQO1, P2RY13, PCYOX1L, PER1, PIK3R1, PLEC, PPP1R15A, PSMB8, RACGAP1, RAPGEF3, RASGEF1A, REL, RFC5, RLN2, SCYL3, SERPINE2, SGO2, SLC17A9, SRF, TMEM192, TPM3, UBXN2B, VPREB1, WLS, ZNF254

Column: ADVS-8-2101458-s008.xlsx-S_Table_8_2_TCGA_cell_death-Unnamed_41
Caption: Supporting Table 8.2  Click here for additional data file
Genes (78): ARIH2, ATP6V0C, ATP8A2, BAK1, BCL2L1, BIRC2, BNIP3, BRAF, CARD9, CASP3, CASP7, CCL28, CCNA2, CD14, CDC14B, CDC25A, CDC25B, CDC34, CEBPZ, CHMP2B, CHUK, COQ2, COX5A, CTSL, CYP24A1, DCTN2, DGKA, DIABLO, EIF3L, EIF4A1, GAS2, GPAA1, H2AC7, HLA-DQA1, HOMER3, HSD11B2, ICAM4, IFNA10, IL10RA, IL10RB, IL6ST, INPP5E, LAMB1, LIF, LRRC17, LTBP1, MAK, MYOF, NFKBIZ, NPTX2, NUBP1, NUDT6, NUP214, PACSIN3, PBK, PCSK1, PIK3R2, PRKCQ, PSMB9, PTP4A2, RAD23A, RAD51AP1, RB1, RFXANK, RNASE6, RPA1, SGK1, SLC30A5, SORL1, SOX9, SPRYD4, STIL, STK10, TAGLN, TICAM1, TNFAIP3, TNFRSF25, UBE2F

Column: ADVS-8-2101458-s008.xlsx-S_Table_8_2_TCGA_cell_death-Unnamed_42
Caption: Supporting Table 8.2  Click here for additional data file
Genes (79): ABCB9, AFP, AIRE, AKT2, ALDOC, AMPD3, ATF1, ATP8B1, BBC3, BIRC5, BNIP3, CASP3, CASP6, CASP8, CCNE2, CHCHD7, CHMP1A, CISH, COL3A1, CPA1, CTCF, CTSB, DECR1, DESI2, DGKB, DNAAF10, EFS, EIF3L, EIF4A2, ERCC5, F2R, F8, FGF23, GALNT2, GKAP1, GLS, GLUL, GP1BB, H2AX, HLA-C, HMGB2, HMMR, HMOX1, ID2, IFNA13, INPP5D, ITGAL, JPT1, LTBR, MAP2K3, MAP2K6, MAPK8, MARK3, MCM6, MEF2A, MLEC, NFKB1, NUP37, PAGR1, PDCD11, PLPPR4, PRKRA, PSMB10, PSME3, RBCK1, RPA2, RPS6KA5, SDHC, SEC24B, SENP7, SESN1, SLC25A12, SLC2A3, TIMM21, TNFRSF1B, TP53BP2, UBE3A, USP34, ZFAND2A

Column: ADVS-8-2101458-s008.xlsx-S_Table_8_2_TCGA_cell_death-Unnamed_43
Caption: Supporting Table 8.2  Click here for additional data file
Genes (80): ADAMTS1, AGRN, AP1B1, APC, ATP7A, BHLHE40, BNIP3L, CASP3, CASP9, CCDC28B, CCL5, CCNA2, CD160, CD226, CD79A, CDCA7L, CDH11, CDK1, CDK8, CETN2, CHST12, CMBL, COL17A1, CTSK, DAG1, DBNL, DGKG, DKK1, DUT, EGFR, EIF4E, GAP43, GINS3, H1-10, H2AZ1, HCCS, HMGB2, HSPA2, ID3, IFNA14, INPP5D, ITGB1, JMJD1C, KDELR2, KLHL21, KMO, KNG1, MAP2K3, MAP3K1, MAPK1, MARCKSL1, NDRG1, NEK2, NF1, OASL, OSR1, PAK4, PIDD1, PIGR, PIK3CD, PITX3, POLR2I, PSMC1, RAB18, RALBP1, RPA3, RUMY2, SCAF11, SLC25A4, STUB1, TAB1, TAF1C, TES, TLR5, TMX4, TNFRSF1A, TSC2, ZNF492, ZNF544, ZNF599

Column: ADVS-8-2101458-s008.xlsx-S_Table_8_2_TCGA_cell_death-Unnamed_44
Caption: Supporting Table 8.2  Click here for additional data file
Genes (79): ABCG1, AGPAT3, AKT3, ATF4, ATP7B, AURKA, BTG2, CCDC28B, CDCA7L, COG3, CTNND2, CTSK, CTSL, CXCL2, CYCS, DAP3, DBF4, DBN1, DCTN6, DDX25, DGKH, DPYD, DTX1, DYNLL1, EIF4G1, ERVW-1, FNTA, GNPNAT1, GSN, GTSE1, GZMB, H2BC5, HMMR, HNF4A, HOXB7, HSPA6, HSPBP1, IKBKG, IL2, IL6ST, INSIG2, ITGA9, ITGB2, ITGB8, KCNQ4, MALL, MAP3K1, MAPK13, MTO1, NCAPH, NFKBIA, NFKBIL1, NUP58, PAWR, PBK, POLD1, PPP1R12C, PSMC2, PTPRF, RAP1A, RRM2B, RSPH6A, RTF2, RTP4, SAC3D1, SF3B5, SGPL1, SLC25A6, SLC39A4, SPRY2, ST3GAL6, STK40, TJP1, TNFRSF10B, TNFRSF13B, TNFRSF1A, UBE2E3, ULK2, ZFR

Column: ADVS-8-2101458-s008.xlsx-S_Table_8_2_TCGA_cell_death-Unnamed_45
Caption: Supporting Table 8.2  Click here for additional data file
Genes (78): ADORA1, ANKRD2, ATP10A, ATP5ME, AURKB, BCL2L11, BMF, BOK, CASP2, CCDC90B, CCL21, CD40LG, CD47, CDC20, CDC25C, CEBPG, CHP2, CMIP, CNKSR1, CRYBA1, CTSC, CTSK, CTSS, DDR2, DEDD2, DEPTOR, DFFA, DGKQ, DUSP1, EIF4G2, ESPL1, FCGRT, FOXQ1, G6PD, GPI, GPR84, GZMB, H2BC3, HJURP, IER2, IFNA16, ITGB5, ITGB7, JAK3, LST1, MACROD1, MAP2K1, MAP3K20, MAPK13, MAPK8, METTL6, MGAT4A, MYC, NIPA2, OASL, PADI3, PELO, PSMC3, PSPH, PTPN22, RABGAP1, RHOB, RIMS2, RRP1B, RYBP, SEC23A, SGCB, SLC11A2, SLC20A2, SLC7A1, TIMM22, TNFRSF1B, TOP2A, TTC7A, VASP, XIAP, XRCC6, ZNF148

Column: ADVS-8-2101458-s008.xlsx-S_Table_8_2_TCGA_cell_death-Unnamed_46
Caption: Supporting Table 8.2  Click here for additional data file
Genes (78): ACOX3, AGT, ARHGAP11A, ASXL1, ATG4C, ATM, ATP10D, ATR, BCAM, BLOC1S1, CBX6, CDCA5, CDKN1C, CNST, CPS1, CREBZF, CYLD, DDHD2, DFFB, ELK1, ERN2, FCHO2, GABRG1, GATM, GNPTAB, GOLGA4, H1-0, H2BC21, H3-3A, HLA-DPA1, HLA-DQA1, HMGA1, HSPA9, IER3, IGLL1, IL33R, IMP3, KIR2DL1, KRT2, LAP3, LILRB1, LRRC41, MAGEE1, MAP2K5, MAP2K7, MAP3K3, MARK3, MTFR2, MTMR4, NFIL3, NMNAT1, NOTCH4, PBRM1, PDCD6, PFN2, PHLDB1, PIAS1, PIK3CB, PSMC4, PTK2B, QSOX1, RASA1, RBM14, RBM25, SLC12A2, SLC44A1, SMG1, SOX7, SUB1, SYK, TFAP2B, TMEM191B, TPO, TUBB3, TUBB6, TUSC2, UBE2C, YY1

Column: ADVS-8-2101458-s008.xlsx-S_Table_8_2_TCGA_cell_death-Unnamed_47
Caption: Supporting Table 8.2  Click here for additional data file
Genes (76): ANXA7, ATF3, ATG4D, ATG7, BAZ2A, BCL2, BFAR, BMP4, BOC, BRCA1, CD40, CD55, CD86, CD9, CDC42EP3, CDC7, CENPF, CIITA, CMKLR1, COX17, CTCF, CXCL14, DAXX, DRAM1, DUSP5, ENDOG, FCGR1A, FN1, FOXP1, GAK, H1-2, H3-3B, HBEGF, HCST, HINT1, HOATZ, HSPD1, IKBKB, IL10, INTS5, ITGB1, JUND, KIR2DL2, LRR1, LTBP1, LZTFL1, MAP2K1, MAP3K14, MKI67, NEDD9, NFKB1, OIT3, OPN3, OTC, PIK3R3, PKM, PRPF19, PSMC5, RAB18, RABGAP1L, RHD, SACS, SLC12A6, SLC22A3, SLC2A1, SLCO4A1, SMPD1, SOX7, TCN2, TFAP2C, THOC2, TRAF1, TRIM13, UBE2T, USP16, VGF

Column: ADVS-8-2101458-s008.xlsx-S_Table_8_2_TCGA_cell_death-Unnamed_48
Caption: Supporting Table 8.2  Click here for additional data file
Genes (76): AATF, ACTG1, AGTR1, AICDA, AKAP13, ALDH3A2, AP4S1, ARMCX3, ATP8B4, BCL2, BCL2A1, BECN2, CANX, CDC45, CDCA7, CDH3, CENPF, CTLA4, CTSH, DCAF7, DCTN2, DDOST, DHX9, DKC1, ERBB2, FDPS, FOXN3, FUT4, GULP1, H1-3, H3C15, HDGF, IDH3G, IFT38, IL1A, IL36R, ING3, ITIH1, KIR2DL3, LCK, MALT1, MAP2K6, MAP2K7, MAP3K4, MFAP3L, MMP11, MOCS2, MYBL1, NFKB1, NFKBIA, NXN, P4HA1, PDE8A, PHKA1, PHLDA2, PIK3R3, PSMC6, PTP4A3, RAB25, RAC2, RNF126, RPAP3, SAMSN1, SEC14L1, SGK1, SLC30A5, SMIM3, TADA3, TBCA, TLR7, TMX4, TNFSF9, TRAF3, TTC39A, VPS13C, VWF

Column: ADVS-8-2101458-s008.xlsx-S_Table_8_2_TCGA_cell_death-Unnamed_49
Caption: Supporting Table 8.2  Click here for additional data file
Genes (73): ADAMTS3, AP1G1, APAF1, ARHGEF10, ARHGEF2, ATG3, ATP2C2, ATRIP, BAD, BCL2L1, CASP8AP2, CAT, CCNB2, CCNK, CD83, CDK1, CHEK1, CHFR, CYCS, DEFA1, DSE, ENO3, ESR1, FRMD4A, GKAP1, GNPNAT1, H1-4, H2BC3, HELZ2, HLA-DPB1, HLA-DRB4, HOOK2, IFIT1, IFITM2, ITGA5, ITGA7, KIR2DL4, LDHD, LPAR1, MAD2L1, MAP2K7, MAPK8IP2, MAPRE2, MCM7, MEF2C, MUC1, NFKB1, NFKBIA, PPARA, PSMD1, PTPRC, PTS, PWP1, RNASE4, RNF103, RNH1, S100A9, SCAMP3, SEC61B, SENP2, SGCB, SMPD1, SPATA9, SS18, ST8SIA4, TAB2, TFRC, TIAM1, TNFRSF1B, TNS1, TOMM5, WASL, ZNF195

Column: ADVS-8-2101458-s008.xlsx-S_Table_8_2_TCGA_cell_death-Unnamed_50
Caption: Supporting Table 8.2  Click here for additional data file
Genes (72): AKAP12, ARHGAP42, BEGAIN, BIRC3, CAPN2, CCNE1, CERS6, CMBL, CRIM1, CTSG, DCLRE1C, DEFA3, DLGAP5, DNAJC19, DUSP2, EDN1, EMP3, EXO1, FAM107B, FES, FOS, GABARAP, H1-5, H4C5, HBB, HGFAC, HILPDA, HLA-DQA1, HLA-DRB5, HNRNPC, HSPA13, KDM5D, KIR2DS1, LATS1, LILRB5, LPXN, LRP1, MAP3K10, MCM8, MNAT1, NCOA5, NPC1, NTNG1, NUP205, PPP1CC, PPP2R5D, PRKCE, PRKDC, PSD3, PSMD2, RAD21, RBCK1, RBM15B, RESF1, RHOB, RRAGC, RRM1, SP1, SRXN1, STAT1, STEAP2, SYP, TCF25, TENM4, TERF1, TMEM51, TNFSF9, TPX2, TXNDC12, UTP11, WWC1, WWP2

Column: ADVS-8-2101458-s008.xlsx-S_Table_8_2_TCGA_cell_death-Unnamed_51
Caption: Supporting Table 8.2  Click here for additional data file
Genes (70): ACTR8, AMZ2, AOAH, APBB2, ARPC1B, BAX, BICDL1, CASP7, CCL2, CDC6, CHPF2, CTSE, DEFA4, DENND1B, DERA, DOCK9, DTD2, EDN2, EIF2B5, ETV3, FAIM2, FAM78A, FANCI, FAS, FLNB, GSE1, GYS1, H1-1, HLA-DQA2, HLA-DRB3, HSPA13, ILF2, JUN, KDM5B, KIF2C, KIR2DS2, MAP3K9, MARCKSL1, MEST, MTX1, MYC, MYD88, NELL1, NFIB, NFKBIA, NMD3, NUF2, OIP5, PAPLN, PIK3R5, PIM1, PMPCA, PNO1, PRC1, PSMD3, RCL1, RMI1, SIGMAR1, SLC12A8, SLC2A3, SLFN12L, SPG21, SRGAP2C, ST14, TNFRSF1A, TNIK, TOP2A, TP53RK, TXNIP, TXNRD2

Column: ADVS-8-2101458-s008.xlsx-S_Table_8_2_TCGA_cell_death-Unnamed_52
Caption: Supporting Table 8.2  Click here for additional data file
Genes (65): AKIP1, ARL6IP5, ATF5, ATP5F1A, BAG4, BLCAP, C5orf63, CA5A, CD226, CDC25A, CDK9, COL1A2, DAXX, DEF6, DEFA5, DSCC1, EDN3, EOMES, EPB41L2, FADD, FANCA, FEN1, FLOT1, GAS2L3, GRHPR, H2AC18, HLA-DQB1, HMGB1, IKBKB, IKBKG, IL1B, JMY, KDELR2, KIR3DL1, LACTB, LAPTM4A, LENG9, LIFR, LILRB4, NDRG4, NEK2, NFAT5, NLRP2, NUP210, PAFAH1B3, PARP2, PHLDA2, PIK3R3, POLR1D, PROK2, PSMD4, RBMS1, RXRB, SAMSN1, SH3PXD2A, SLC1A1, SPG11, SRMS, ST13, TAF1C, TAGLN2, TNFAIP3, TRAF1, TRIAP1, TUBB3
